Paper: PMC10809359
Source: Rummagene, which extracts columns of genes from supplementary tables. Genes are given as human symbols even where the study used another organism, and not in the table's order.

Column: etm-27-02-12375.nxml-Table_I-Gene_name
Genes (19): ALDOC, ARG1, BLK, CD177, FES, GAPDH, HMOX1, ICAM1, IL4R, ITGAM, LDHB, MMP2, PFKFB3, RPL35, RPL8, RPS12, RPS16, RPS6, TIMP1

Column: Supplementary_Data4.xlsx-Sheet1-Unnamed_8
Genes (700): ABLIM1, ABRAXAS1, ABTB3, ACRBP, ACSL1, ACTA2, ADAM9, ADCY4, ADGRE1, ADGRG3, ADH5, ADK, ADM, ADPRM, AEBP1, AFF3, AGPAT5, AGTRAP, AIM2, ALDOC, ALOX5, ALPK1, ALPL, AMPH, ANKRD22, ANKRD34B, ANPEP, ANXA2R, ANXA3, AP5B1, APBA2, APEX1, APOBEC3H, APOBR, AQP3, AQP9, ARG1, ARHGAP5, ARL14EP, ASF1A, ATIC, ATP11B, ATP2C2, ATP8B4, AZU1, B3GNT8, B4GALT5, BACH2, BAG3, BANK1, BATF, BCAS4, BCL11B, BCL2L15, BCL6, BEND5, BEX2, BEX3, BEX4, BEX5, BIN1, BIRC3, BLK, BLNK, BMX, BOLA1, BPI, BRIX1, BST1, BTLA, BTN3A2, BUD23, C12orf57, C1QB, C1QBP, C1RL, C3AR1, CA4, CACNA2D3, CAMK2D, CAMK4, CAPG, CAPN3, CAPNS2, CARD6, CASP5, CASP6, CAVIN2, CBR3, CCDC50, CCDC88B, CCNA1, CCNB1IP1, CCR1, CCR6, CCR7, CCT2, CCT4, CD177, CD1C, CD200, CD247, CD27, CD300C, CD3D, CD3E, CD3G, CD40, CD40LG, CD5, CD63, CD74, CD79A, CD79B, CD82, CD96, CDK4, CDK5RAP2, CDKN1C, CDR2, CEACAM1, CEACAM21, CEACAM3, CEACAM4, CEACAM8, CEBPE, CENPV, CFAP36, CFAP68, CHI3L2, CHIT1, CHMP7, CKAP4, CLEC2D, CLEC4D, CLEC4E, CLEC5A, CLNS1A, CLYBL, CMPK1, CMSS1, CNST, COL17A1, COQ10A, CPEB4, CR1, CR2, CREB5, CRTAM, CRY1, CRYZ, CSAD, CSF3R, CST7, CTSD, CXCL16, CXXC5, CYSTM1, DACH1, DBP, DDAH2, DDX47, DDX60L, DENND11, DENND2D, DENND3, DGAT2, DHRS13, DHRS3, DHRS9, DIMT1, DNAJC19, DNLZ, DNM3, DNPH1, DOCK4, DOCK9, DOK3, DPH5, DPP4, DRAM1, DRC2, DSC1, DSC2, DTD2, DYRK2, DYSF, E2F5, EBF1, EBLN2, ECE1, ECHDC3, ECI2, ECRG4, EEF1E1, EEIG1, EHBP1L1, EIF1AX, EIF2AK3, EIF3L, EIF4A2, ELANE, EMB, EMILIN2, ENKUR, EPHX2, ERAP2, ETS1, EVL, EXOC6, EXOSC4, EXT1, F5, FAM117B, FAM162A, FAM20A, FAM89A, FAR2, FBL, FBLN5, FBXL13, FBXL16, FBXO32, FCAR, FCER1A, FCMR, FCRL3, FCRLA, FES, FGD4, FHDC1, FHIP1B, FHIT, FIGNL1, FLOT1, FLT3LG, FN1, FNDC3B, FOLR3, FOXO1, G0S2, GADD45A, GADD45G, GALNT14, GAS7, GATA3, GBA1, GCSAM, GDPD3, GIMAP7, GJB6, GK, GLT1D1, GNB5, GNG11, GNG7, GNL3, GPR141, GPR18, GPR183, GPR84, GPX7, GRAP, GRB10, GSN, GYG1, H2BC5, HACD3, HADH, HBD, HGD, HGF, HIBADH, HK3, HLA-DMB, HLA-DOB, HLA-DPA1, HLA-DPB1, HLA-DRA, HLX, HMGN3, HMOX1, HOXB2, HP, HPGD, HPSE, HSD17B8, ICAM2, ICOS, ID3, IFNLR1, IL18R1, IL18RAP, IL1R1, IL1R2, IL1RN, IL2RB, IL4R, IL7R, IMPDH2, IRAK3, IRF8, ITGA6, ITGA7, ITGAM, ITGAX, ITGB3BP, ITK, ITM2A, ITM2C, JCHAIN, KCNA3, KCNMA1, KDSR, KIF1B, KL, KLF7, KLHL2, KLRB1, KLRG1, KREMEN1, LAT, LBH, LCK, LCN2, LDHB, LDLRAP1, LEF1, LEPROTL1, LGALS2, LILRA5, LIMK2, LIN7A, LIPT1, LMAN1, LMNB1, LRG1, LRRC4, LRRC70, LRRN3, LSMEM1, LSR, LTB, LTB4R, LTBP3, LY86, LY9, MAGED1, MAGEH1, MAK16, MAL, MAN1C1, MANEA, MANSC1, MAOA, MAP2K6, MAP3K7CL, MAPK14, MCEMP1, MCTP1, MCTP2, MCUB, MCUR1, MEIS1, MGAM, MICAL1, MILR1, MKNK1, MMD, MMP25, MMP8, MMP9, MPO, MRPL3, MRPS26, MRPS33, MS4A1, MS4A3, MS4A4A, MT1H, MTARC1, MTF1, MTRFR, MXD3, MYBL1, MYC, MYLK, MYOM2, MZB1, NABP1, NAE1, NAP1L1, NARS2, NBEAL2, NCF4, NCR3, NDUFAF4, NECAB1, NELL2, NFIL3, NIBAN1, NIPAL3, NLRC4, NLRP12, NME8, NMT2, NOG, NOL11, NOP53, NOP58, NOPCHAP1, NOSIP, NPAT, NPM1, NQO2, NR1D2, NR3C2, NSG1, NSMCE3, NSUN7, NTNG2, NUDT7, NXT1, OCIAD2, OLAH, OPLAH, OPN3, ORM1, ORM2, OSCAR, OSGEPL1, OXNAD1, P2RX1, P2RX5, P2RY10, PABPC4, PADI2, PADI4, PAQR8, PARP16, PARP9, PASK, PCED1B, PCOLCE2, PDCD4, PDE3B, PDE5A, PDLIM1, PEBP1, PF4, PFKFB2, PFKFB3, PGD, PGLYRP1, PGRMC1, PGS1, PHF21A, PHTF1, PID1, PIGP, PIK3C2B, PIK3IP1, PIWIL4, PJA1, PKIG, PLA2G12A, PLAAT4, PLB1, PLD1, PLEKHA1, PLIN3, PLIN5, PLPP5, PLSCR1, PNMA1, POLD2, POLR1E, POLR1F, POR, POU2AF1, PPA1, PPARG, PPIH, PPIL3, PPM1M, PPP1R3B, PPP1R3D, PRAG1, PRAM1, PRIM1, PRKACB, PRKCD, PRKCH, PRKCQ, PROK2, PRPS1, PRXL2A, PSIP1, PSTPIP2, PTPRCAP, PTX3, PVRIG, PYGL, QSOX1, RAB13, RAB20, RASGRP1, RASGRP4, RBIS, RETN, RETREG1, RGL4, RHOH, RLIG1, RNASE2, RNASE3, RNF157, RNF24, ROPN1L, RORA, RPL13, RPL14, RPL15, RPL18, RPL22, RPL31, RPL38, RPL4, RPL5, RPS17, RPS5, RPS6, RRAGD, RRP12, RSL1D1, S100A12, S100B, S100P, S1PR1, SAMD8, SAMD9L, SAMSN1, SATB1, SEC11C, SELENOM, SEMA4A, SERPINB10, SERPINB2, SERPINF1, SESN1, SH2D1A, SH2D3A, SH3BGRL2, SH3GLB1, SH3PXD2B, SH3YL1, SIGLEC5, SIGLEC9, SIPA1L2, SIRPA, SIRPB1, SIRPG, SIT1, SKAP1, SLAIN1, SLAMF1, SLC11A1, SLC16A3, SLC22A4, SLC25A26, SLC26A8, SLC38A1, SLC51A, SLC9D1, SLPI, SMARCD3, SMDT1, SMPDL3A, SNRPD2, SORT1, SOX8, SPINK2, SPINK8, SPOCK2, SRM, SRPK1, SRPRB, SRXN1, ST3GAL4, ST6GAL1, STAP1, STAT4, STMN3, STOM, STRBP, STX3, SUCNR1, SULT1B1, SYCP2, SYTL2, TACSTD2, TATDN1, TC2N, TCEA3, TCEAL1, TCEAL8, TCF7, TCL1A, TCN1, TDP1, TDRD9, TESPA1, TET2, TGFBI, THBS3, THEM4, THEMIS, TIMM9, TIMP1, TIMP2, TKTL1, TLE5, TLR5, TMEM116, TMEM121B, TMEM144, TMEM14A, TMEM156, TMEM204, TMEM209, TMEM243, TMEM263, TMEM45B, TMIGD2, TMT1B, TMTC1, TNFAIP6, TNFRSF17, TNFRSF25, TOMM7, TP53I3, TPD52, TPST1, TRABD2A, TRAF5, TRAT1, TRIB2, TRIM25, TRMT11, TRPM6, TSHZ3, TSPAN13, TSPAN2, TSPAN3, TTC27, TTC3, TUBB2A, TUBE1, TXK, UAP1, UBE2E2, UBE2Q2, UGCG, UNG, UPB1, UPP1, URI1, USP53, VEGFB, VNN1, VPREB3, VPS9D1, VSIG4, VSTM1, WDFY3, WDR36, WDR54, WIPI1, XKR3, YEATS4, ZBTB25, ZDHHC19, ZFAND1, ZFP82, ZNF181, ZNF30, ZNF32, ZNF329, ZNF331, ZNF395, ZNF420, ZNF438, ZNF549, ZNF559, ZNF566, ZNF91, ZNF92, ZNHIT3, ZYX, ZZZ3
